Source: Rummagene, which extracts columns of genes from supplementary tables. Genes are given as human symbols even where the study used another organism, and not in the table's order.

Genes (49): OLFM4, F11R, CDH2, ASIC5, IL18, ELF5, CARD9, SMIM41, VWA5A, FADS6, ATP4A, RHOF, KCNQ4, CSPG5, ONECUT1, PTRH1, DTNA, CLC, CCDC33, PDE8B, SPTA1, TAS1R3, KCNS3, MAPK8IP1, NGFR, PABPC5, FOXA2, SPATA13, KCNE1, PDLIM4, FAM241B, NINL, SLC5A1, SHROOM3, VPS37D, FKBP6, EPOR, NKAIN3, SPTBN5, HNRNPCL1, ZNF285, SLC24A3, ZNF467, CRYM, GPR35, CGREF1, MND1, PCDHB7, OPCML
Column: Table2.XLSX-BLCA_genes-gene_name
Caption: Click here for additional data file

Genes (49): TEKTIP1, FAXDC2, CDCA5, ABCA10, MAGED4, IQCN, CLSPN, GLYCTK, HES7, E2F1, DIPK1B, NFE2L3, SERPINA7, RHBDF2, MYBL2, MYBPC3, WNT7B, PRRT2, RBM20, CST6, HIF3A, CBR3, CDC6, CST2, CFAP45, BIRC5, ANXA1, CTSV, GGH, PRR22, CFAP91, DNAI2, B4GALT1, ZDHHC11B, CAPS, TK1, SEC31B, KIF2C, KLHL3, TMBIM4, CDC20, PRR11, NAPSA, GPR17, BGLAP, FAIM2, RALGPS1, S100A3, ORC1
Column: Table2.XLSX-PAAD_genes-gene_name
Caption: Click here for additional data file

Genes (48): CA12, GCSAML, TUSC1, PTPRZ1, FCGBP, COBL, C19orf18, ARHGEF35, FKBP2, INAVA, PTPN13, TCAP, CTSF, TMC2, CSTL1, EXPH5, ZNF732, PTP4A1, KLK11, SH2D4A, RPS10, NDUFA11, EHF, SLC2A6, CX3CR1, DDHD2, MUC12, GLOD5, KIR2DL4, ZSCAN5B, RGS16, SGPP2, SLFN12L, C5orf52, AGAP6, FAHD2B, PDCL2, GCAT, SLC3A1, SERPINA10, TM4SF1, KLF5, ATP1A1, COBLL1, CFAP58, RAB3D, SDR42E1, MTUS1
Column: Table2.XLSX-HNSC_genes-gene_name
Caption: Click here for additional data file

Paper: PMC10203594
